Paper: PMC8889118
Gene lists read by software from the paper's tables and supplementary files (Rummagene). Names were converted to human gene symbols, whatever the organism studied; row order is not kept.

Column: fphys-13-825966.nxml--Gene_name
Caption: GAPDH as an internal reference. The primer sequences for these genes are listed in **Table 1**  The primer sequences in qPCRGSTO1IDH1TALDO1GCLMPSPHPTGES3GAPDH
Genes (7): GAPDH GCLM GSTO1 IDH1 PSPH PTGES3 TALDO1
